Paper: PMC12597131
Gene lists read by software from the paper's tables and supplementary files (Rummagene). Names were converted to human gene symbols, whatever the organism studied; row order is not kept.

Column: ECE3-15-e72476.nxml-TABLE_1-ID; ECE3-15-e72476-s001.docx-4-; ECE3-15-e72476-s001.docx-7-Population_ID
Genes (5): HOXD13, CFD, SLC67A1, ERMAP, PRB1
